Paper: PMC12012910
Source: Rummagene, which extracts columns of genes from supplementary tables. Genes are given as human symbols even where the study used another organism, and not in the table's order.

Column: 00772-2024.nxml-TABLE_2-Gene_symbol
Genes (11): INHBA, SMAD3, ACVR2A, SMAD2, MSTN, AKT1, GAPDH, SMAD4, ACVR2B, IGF1, FST
